Paper: PMC7703275
Source: Rummagene, which extracts columns of genes from supplementary tables. Genes are given as human symbols even where the study used another organism, and not in the table's order.

Column: Table_2.docx-0-Primer
Caption: β-actin, and represented as the mean (log10) ± standard error of the mean (SEM). **Supplementary Table 2**  Click here for additional data file
Genes (7): IL2RA, PRF1, CSF2, IL1B, GZMB, CD40, IFNG
